Paper: PMC5876433
Source: Rummagene, which extracts columns of genes from supplementary tables. Genes are given as human symbols even where the study used another organism, and not in the table's order.

Column: ol-15-05-6418.nxml--Unnamed_0
Caption: of SMAD2 or YWHAB in LUSC tissues compared with non-cancerous lung tissue (Fig. 9A; **Table IV**)  Relative expression of 5 hub target genes of miR-452-5p in LUSC analyzed using data from The Cancer Genome AtlasGroupsCDKN1BNon-cancerLUSCSMAD2SMAD4YWHABYWHAE
Genes (5): CDKN1B, SMAD2, SMAD4, YWHAB, YWHAE
